Paper: PMC9494840
Gene lists read by software from the paper's tables and supplementary files (Rummagene). Names were converted to human gene symbols, whatever the organism studied; row order is not kept.

Column: 12885_2022_Article_9856.nxml--Gene
Caption: GAPDH. The primer sequences used for qRT-PCR in this study are listed in Table **1**  Sequences of gene-specific primers used for real-time RT-qPCRIL18GPX4GSDMCGSDMDGAPDH
Genes (5): IL18, GPX4, GSDMC, GAPDH, GSDMD
